Paper: PMC10855542
Source: Rummagene, which extracts columns of genes from supplementary tables. Genes are given as human symbols even where the study used another organism, and not in the table's order.

Column: ijms-25-01542.nxml-Table_1-Gene
Genes (7): EPO HIF1A HIF1AN NOS2 PIK3CD PLCG2 STAT3
